Gene lists read by software from the paper's tables and supplementary files (Rummagene). Names were converted to human gene symbols, whatever the organism studied; row order is not kept.

Genes (216): GSDMB, IP6K3, PRRC2A, CLIC1, HLA-A, ATF6B, APOBEC3H, C6orf15, CCHCR1, PNMT, FKBPL, BCL2L15, PHF1, ABHD16A, TNFRSF14, OLFML3, WHR1, FADS1, ZSCAN12, HLA-DPB1, FAM167A, AFF3, RNF5, TRIM40, VWA7, TAP1, APOM, ZKSCAN3, C4B, DDR1, TCF19, MTF1, RCAN1, RNF39, PSORS1C1, CCR6, FCGR2B, IER3, RBPJ, CFB, KIFC1, BLK, LSM2, HLA-DQA2, CUTA, PADI4, POU5F1, B3GALT4, FLOT1, MSH5, LY6G6F, RING1, UBASH3A, PSMD3, SNN, HLA-DRB5, MLN, PSMB8, PPP1R11, YRDC, LEMD2, ID1, TMEM25, RASGRP1, ZKSCAN8, TRIM31, ZFP57, ZBTB9, RPS18, ERBB2, HLA-DOA, VARS1, NEU1, MDC1, CTLA4, GABBR1, PRRT1, ETV7, SUOX, HSD17B8, CYP21A2, TNXB, PHTF1, ITPR3, MIEN1, AGPAT1, PPT2, BRD2, IRF5, GTF2H4, HLA-DRB1, ZBTB22, ANKRD55, PGBD1, SFTA2, HLA-DQA1, HFE, DAXX, MICB, TSBP1, ZSCAN23, DXO, TYK2, TTC34, ATP6V1G2, KIF5A, PSMD5, C2, HLA-C, PBX2, EOMES, UQCC2, LY6G5B, NOTCH4, SYNGR1, COL11A2, RSBN1, OS9, SAPCD1, FADS2, RPS26, PUS10, CD40, LY6G6C, TNF, ZNF768, DCLRE1B, TRAF1, ORMDL3, ICAM3, IFNGR2, TREH, PLCL2, AP4B1, WDR46, JAZF1, NCR3, LTA, AGER, FCGR2C, NFKBIL1, PHLDB1, VARS2, AIF1, SYT6, TRIM26, BAG6, C4A, ZBTB12, EVI5, TRIM10, CEP43, TAPBP, HSPA1L, BAK1, LST1, PSMB9, GPSM3, PTPN22, DDX6, GRM4, SLC39A7, CSNK2B, NPTXR, MPIG6B, DDX39B, SKIC2, VPS52, RGL2, EHMT2, HLA-G, BTNL2, HLA-DRA, CCDC116, MOG, MMEL1, POLR1H, NELFE, BTN2A2, RXRB, HLA-DMB, RNF40, HSPA1B, DDAH2, TAP2, HLA-DQB2, NKAPL, NRM, MAGI3, ZGLP1, ABCG4, GPANK1, OR2H2, EGFL8, HLA-B, HLA-DQB1, HLA-DMA, PHF19, HIPK1, PPP1R18, PSORS1C2, COG6, HMGA1, PFDN6, IKZF4, HLA-DOB, HLA-F, LY6G5C, PGAP3, MICA, HLA-DPA1, ZPBP2, INPP5B, SLC44A4, GARIN1A, REL
Column: gers_st_hmg_r1_ddab053.xlsx-ST4-Unnamed_5
Caption: GeRS P-value threshold for all outcomes in UKB except Depression and IBD (Fig. 2A, **Supplementary Material, Table S1**)  Click here for additional data file

Paper: PMC8127405
